Paper: PMC6985113
Gene lists read by software from the paper's tables and supplementary files (Rummagene). Names were converted to human gene symbols, whatever the organism studied; row order is not kept.

Column: 41467_2019_14127_MOESM3_ESM.xlsx-4G-Figure_4g_Normalized_mean_fluorescence_intensity_MFI_fold-change_relative_to_isotype_control_for_indicated_phenotypic_markers; 41467_2019_14127_MOESM3_ESM.xlsx-S2B-Supplementary_Figure_2b_Frequency_of_indicated_markers_in_naïve_LEC-educated_and_mDC-educated_OT-I_cells
Genes (9): BCL2 CCR7 CD27 CXCR3 FAS IL2RB IL7R SPN TBX21
